Paper: PMC10278580
Source: Rummagene, which extracts columns of genes from supplementary tables. Genes are given as human symbols even where the study used another organism, and not in the table's order.

Column: fcvm-10-1205787.pdf-4-Unnamed_0
Genes (6): ACTC1, DES, DSP, MIB1, MYBPC3, MYH7

Column: Table1.xlsx-Supplementary_Table_S2-Supplementary_Table_S2_A_list_of_the_analyzed_genes
Genes (313): AARS2, ABCC6, ABCC8, ABCC9, ACAD9, ACADS, ACADVL, ACTA1, ACTA2, ACTC1, ACTN2, ADAR, AGK, AGL, AGPAT2, AIP, ALMS1, ALPK3, AMELX, AMELY, AMPD1, ANG, ANK1, ANK2, ANKRD1, ANKRD11, ARFGEF2, ATP5F1E, ATPAF2, BAG3, BBS2, BMPR1A, BRAF, BSCL2, CACNA1C, CACNA2D1, CALR3, CASQ2, CASZ1, CAV3, CAVIN4, CBL, CITED2, CLN3, CLPB, CNBP, COA5, COL4A1, COL7A1, COQ2, COX15, COX6B1, COX7B, CRELD1, CRYAB, CSRP3, CTF1, CTNNA3, DES, DLD, DMD, DMPK, DNAJC19, DNM1L, DOLK, DSC2, DSG2, DSP, DTNA, ELN, EMD, ENPP1, EPB42, EYA1, EYA4, FAH, FBN1, FBN2, FHL1, FHL2, FHOD3, FKRP, FKTN, FLNA, FLNC, FLT1, FOXD4, FOXRED1, FXN, GAA, GABRD, GARS1, GATA4, GATA6, GATAD1, GATB, GATC, GBE1, GFM1, GJA1, GJA5, GLA, GLB1, GNPTAB, GNS, GPR101, GSN, GUSB, HADH, HADHB, HAND2, HBB, HCCS, HCN4, HEY2, HFE, HGSNAT, HMGCL, HRAS, HSPG2, IFIH1, ILK, ITGA7, JAG1, JPH2, JUP, KANSL1, KCNE1, KCNE2, KCNE3, KCNH2, KCNJ11, KCNJ2, KCNJ5, KCNJ8, KCNQ1, KIF20A, KLF1, KLF10, KLF5, KRAS, LAMA2, LAMA4, LAMP2, LDB3, LIAS, LMNA, LMX1B, LRRC10, MAP2K1, MAP2K2, MBL2, MCM10, MEF2A, MIB1, MIB2, MIPEP, MLYCD, MMACHC, MMP1, MRPL3, MRPS22, MSH6, MT-ATP6, MT-ATP8, MT-CO1, MT-CO2, MT-CO3, MT-CYB, MT-ND1, MT-ND2, MT-ND4, MT-ND5, MTFMT, MTMR14, MTO1, MYBPC3, MYH11, MYH6, MYH7, MYH7B, MYL2, MYL3, MYLK2, MYOCD, MYOM1, MYOT, MYOZ1, MYOZ2, MYPN, MYSM1, NAGA, NAGLU, NCF1, NDUFA13, NDUFB11, NDUFS4, NEBL, NEXN, NF1, NKX2-5, NNT, NONO, NOTCH1, NPPA, NRAS, NSD1, OBSCN, OBSL1, PDGFRA, PDHA1, PDLIM3, PHKA1, PIGT, PITX2, PKD1, PKD2, PKP2, PLEC, PLEKHM2, PLN, PMM2, PMP22, PMPCA, POLG, POLG2, POMT2, PPCS, PPP1R13L, PRDM16, PRKAG2, PRKAR1A, PSEN1, PSEN2, PTPN11, QRSL1, RAF1, RANGRF, RBM20, RERE, RNASEH1, RNASEH2A, RNASEH2B, RNASEH2C, RPL3L, RPS6KA3, RRM2B, RYR1, RYR2, SAMHD1, SCN1B, SCN5A, SCO2, SDHA, SDHAF1, SDHB, SDHD, SGCA, SGCB, SGCD, SGSH, SH3PXD2B, SHMT2, SHOC2, SIX1, SIX5, SKI, SLC22A5, SLC25A3, SLC25A4, SLC2A10, SLC4A1, SMAD3, SMC1A, SOS1, SOS2, SPEN, SPRED1, SPTA1, SPTB, SRY, SURF1, SYNE1, SYNE2, TBX1, TBX20, TBX5, TCAP, TFAP2A, TGFB3, TMEM43, TMEM70, TMPO, TNNC1, TNNI3, TNNI3K, TNNT2, TNNT3, TPM1, TREX1, TRIM63, TSFM, TTN, TTPA, TTR, TWNK, TXNRD2, VARS2, VCL, XK, XYLT1, XYLT2, YWHAE

Column: Table1.xlsx-Supplementary_Table_S4-Unnamed_1
Genes (6): DSC2, DSP, LDB3, MYBPC3, NEXN, TBX1
